Source: Rummagene, which extracts columns of genes from supplementary tables. Genes are given as human symbols even where the study used another organism, and not in the table's order.

Genes (14): TCFL5, PHF7, ODF1, ACTL7A, LDHC, YBX2, SPATA6, ZMYND10, TCP11, EFHC1, ACTL7B, SPINK2, GAPDHS, STAG3
Column: pone.0175787.s001.docx-0-Gene
Caption: genes was significantly decreased in teratozoospermic patients with abnormal sperm morphology according to GDS2697 (**S1 Table**)  Microarray analysis of testicular transcriptome.Samples were derived from normal and teratozoospermic individuals aged 21–57 (GDS2697) and from wild-type and polyubiquitin knockout mice at 28 dpp (GDS3906).(DOCX)  Click here for additional data file

Paper: PMC5393594
